Gene lists read by software from the paper's tables and supplementary files (Rummagene). Names were converted to human gene symbols, whatever the organism studied; row order is not kept.

Genes (5): NADK, NMNAT3, NAMPT, NMNAT1, NMNAT2
Column: 44318_2023_9_MOESM1_ESM.pdf-2-TUBA4A

Genes (5): SIRT4, SIRT2, SIRT7, SIRT3, SIRT1
Column: 44318_2023_9_MOESM1_ESM.pdf-3-GAPDH

Genes (30): SQSTM1, BST1, NADK, SIRT1, PRKN, RELA, MAP1LC3A, TOMM20, SDHA, NNMT, CASP3, NMNAT2, PARP1, NMNAT1, ULK1, ACTB, PINK1, NMNAT3, GAPDH, NAMPT, PARP2, SIRT4, NRF1, ATG3, CD38, TFAM, FOXO1, TUBA4A, MTOR, ATG7
Column: 44318_2023_9_MOESM1_ESM.pdf-9-Name

Paper: PMC10897141
